Source: Rummagene, which extracts columns of genes from supplementary tables. Genes are given as human symbols even where the study used another organism, and not in the table's order.

Genes (7): APC, CTNNB1, FBXW7, KRAS, PTEN, SMAD4, TP53
Column: 41586_2024_8053_MOESM3_ESM.xlsx-targeted_amplicon_coordinates-Gene

Paper: PMC11525183
